Paper: PMC4605103
Source: Rummagene, which extracts columns of genes from supplementary tables. Genes are given as human symbols even where the study used another organism, and not in the table's order.

Column: 12881_2015_241_MOESM1_ESM.docx-0-Gene
Genes (26): OSGIN1, HSBP1, ADAD2, ATP2C2, TAF1C, ZDHHC7, GSE1, KCNG4, GINS2, COTL1, KLHL36, HSDL1, MEAK7, WFDC1, CRISPLD2, CDH13, NECAB2, DNAAF1, IRF8, EMC8, SLC38A8, USP10, CIBAR2, MBTPS1, KIAA0513, COX4I1
